Paper: PMC11954226
Gene lists read by software from the paper's tables and supplementary files (Rummagene). Names were converted to human gene symbols, whatever the organism studied; row order is not kept.

Column: 12985_2025_Article_2696.nxml-Table_1-Gene
Genes (13): ISG15 IFITM1 RSAD2 GBP5 GAPDH OAS1 IFITM3 IFIT1 MX1 IFI6 IFIT2 SIGLEC1 IFI44L
